Paper: PMC10158996
Source: Rummagene, which extracts columns of genes from supplementary tables. Genes are given as human symbols even where the study used another organism, and not in the table's order.

Column: supp_079294.122_Supplemental_Table_S6.xlsx-Sheet1-Unnamed_1
Genes (69): ACIN1, AHNAK, ATXN2L, BCLAF1, BRD4, C1orf52, CCT8, CD2AP, CPSF6, CUX1, DDX46, EIF4G1, EIF5, FIP1L1, FLNA, FUBP1, FUS, HNRNPAB, HNRNPK, HNRNPR, HNRNPU, IK, JPT1, KHSRP, MDC1, MKI67, MRE11, MRTFB, NASP, NELFE, NONO, NUP153, NUP50, PABPN1, PCF11, PCNP, PDLIM1, PNN, POLDIP3, PPP1R10, PRMT3, RBM10, RBM26, RBM27, RBM33, SAFB, SAFB2, SAP30BP, SF1, SF3B2, SFPQ, SNW1, SON, SUGP1, TAF15, TAGLN2, TCERG1, TCF20, THRAP3, TOX4, TPR, TRIM28, UTP14A, YLPM1, ZC3H11A, ZC3H14, ZC3H4, ZFC3H1, ZNF318
